Source: Rummagene, which extracts columns of genes from supplementary tables. Genes are given as human symbols even where the study used another organism, and not in the table's order.

Genes (19): HLA-E, C2orf69, LSM1, MICB, BAG5, HFE, HLA-G, TSBP1, PCDHA1, HLA-F, IGSF9B, MICA, ZKSCAN8, STIMATE-MUSTN1, HLA-DMA, H2AC14, NOTCH4, ZFP57, MAD1L1
Column: media-5.xlsx-SCZ_brain-Unnamed_2
Caption: 0.05 and PHEIDI > 0.05 in the fetal brain and brain mQTL datasets, respectively (**Supplementary Data 11**)

Genes (8): TRIM27, TXNL4A, VARS2, HFE, FXR1, IRF3, VPS37B, ZKSCAN4
Column: media-8.xlsx-reactome-Unnamed_12
Caption: intersection of the three approaches in SCZ. We observed an enrichment for 10 gene-sets (**Supplementary Data 8**)

Genes (497): ZNF253, ZSCAN16, NSD3, ZNF165, FXR1, LRFN5, TTBK1, EFHD1, ZSCAN2, COMP, NDFIP2, CUEDC2, NEMP1, SDCCAG8, FLT3LG, TKFC, ANKRD39, PTOV1, COXFA4L2, UNC45A, LMAN2L, SLC25A42, HDDC3, PRMT1, MICALL2, BTN2A1, FADS3, BTN3A2, GBF1, IGSF9B, LRRC10B, DUSP7, ITIH3, BAG4, ZKSCAN3, CENPL, EIF4E2, LRP1, BRAT1, FCGRT, STIMATE, KCNJ13, GFUS, SREBF2, ZNF318, SYT7, AKT1S1, DCTN2, PLEKHA2, SUFU, CTTN, CENPM, PRRG2, NCAPH, KMT5A, TNNC1, RBM26, MAZ, GTPBP2, PNKP, PRC1, PRKCD, BTN3A3, ACTR8, PYCR3, ADIPOR2, ZMAT2, JAM3, CPSF7, TKT, IRF3, TMEM138, GDPD3, NAGA, NOSIP, ADD3, RRP7A, ARHGAP9, DND1, CRTC1, C10orf95, POLR3H, SBNO1, MYO1A, CILP2, PPP2R5D, ZKSCAN4, YWHAB, MPHOSPH9, DDB1, ALDH16A1, SNU13, ANKRD36, MAPK3, MAD2L1BP, TACC1, CHDH, POLR1C, INPP5D, ABCA8, SEMA4C, SLC68A1, IL17RB, OR2B2, HSD17B6, HBEGF, ABHD14A, H3C4, MED25, CUTA, LFNG, SPN, NFAM1, MTRFR, KIF5A, SCAND3, TSSK6, H2BC11, H2AC6, OPLAH, RRP36, TMCO6, PSD, RFXANK, CALHM1, NISCH, GMIP, EXOC3L4, VRK3, WIPI1, POC1A, HFE, H4C8, TMEM184A, H3C12, PUF60, CORO1A, HARS1, MVP, SNRNP35, TMEM161A, PCDHB11, HSPE1, RAB3IL1, CYC1, WDR97, NUDT1, XRCC6, SEC11A, BAZ2A, NT5DC2, ZFYVE21, PHF7, SF3B1, TMED2, DAGLA, SEZ6L2, PCBP4, ZNF48, CACNA1D, H2BC5, TSKS, SPCS1, CNNM2, BORCS8, KLHL20, ZC3H3, KLHDC3, PFDN1, H2BC13, GLT8D1, ELFN1, INO80E, H2BC4, ALPK3, RCN3, ABHD14B, TRIM38, BTN3A1, STAC3, SUGP1, CD2BP2, YJEFN3, STAT6, SDC4, PCDHB13, THYN1, SV2B, SLC6A16, FER1L5, SNX8, PLCL1, PUS7, TTC14, ITIH4, TIGD5, RFT1, WDR82, ATP5MJ, CRTC3, IQGAP1, WDR73, VPS26B, RSRC2, CKB, PIGT, CCDC62, NOX4, BCL2L12, H4C3, IL4I1, MIER1, MAFK, MAU2, CDC42BPB, IK, NDUFA2, KCTD13, MAFA, RBFA, BLM, FEN1, CTDP1, CCDC134, MAD1L1, TOMM34, ZSCAN23, SCGN, PRDX6, CACNA2D4, CACNA1C, H2AC13, HIRIP3, GIGYF2, BEST1, CNNM3, TBC1D17, NT5C2, SLPI, CARMIL1, NDUFA6, TIGD1, DNAH1, QPRT, PCGF6, ZSCAN12, ACO2, BAP1, GLB1L3, SEMA3G, FADS2, ASH2L, HCAR1, SCRIB, CPT1C, ATP5MK, TEAD2, LPAR2, HARS2, KNTC1, ACTR1A, H2BC15, MRM2, DNAJC19, H1-5, PRIM1, CNPY3, DCTPP1, ALPG, MAPK15, PITPNM2, SHANK2, TCF20, SGIP1, UPF1, PRR12, WDR55, C16orf54, TAOK2, POLDIP3, ZNF101, APBB3, MAN2A2, SHARPIN, COPE, ABCC10, FUZ, TWF2, LSM8, GATAD2A, PPM1M, SNRNP200, TNFAIP2, PTGES3, PTK7, DDHD2, ANKRD23, ZCCHC8, PRSS16, SUGP2, ARL3, ZNF707, NAPRT, ANKRD44, XPO5, CNNM4, PARP3, EIF4EBP1, RILPL1, RCCD1, OGFOD2, MRPL2, PCDHB14, SFMBT1, VEGFA, ZNF473, ABCB9, MARS1, GNL3, HLA-DRB5, CEP170, PPP1R13B, HMGN4, ADNP2, RPL13A, RPS11, SMNDC1, PMM1, PBRM1, H2BC12, SRF, SFXN2, AKT3, ALDOA, PPP4C, TAF5, CD37, DCP1B, AP2A1, KIF22, NFATC1, SCAF1, H1-2, NFKB2, TMEM219, PIP4K2C, PGBD1, HCAR2, H1-4, BAG5, ARL6IP4, FBXL15, DDX55, ZNF592, SLC66A2, ZNF506, TRIM8, INCENP, YPEL3, PDE4B, ARID5A, CYB5R3, TXNL4A, CTTNBP2, PPFIA1, PRRT2, H1-3, FES, SYS1, KLC4, COQ10B, HIP1R, DNAI4, MRPS18A, ATP13A1, MARK3, SRA1, SLC35D1, PARD6G, LSM1, DARS2, CD14, BORCS7, ZNF322, DLK2, PIH1D1, CDK2AP1, NEK4, DYNLT5, FTH1, ANKHD1, ZBTB37, ATG16L1, HOMER3, ZNF93, ZNF14, MEA1, ZNF184, EEF1D, ABT1, DENR, TBC1D10B, TRPM4, ARMC6, CALHM3, NAB2, NUP62, H1-6, INTS1, MXI1, ACAD8, GSDMD, FGFR1, DDX49, STAB1, PRKAR1A, PHETA2, SYNGAP1, HSBP1L1, R3HDM2, ATP9B, ZBTB39, VPS33B, PLPP5, RRP9, NCAPD3, MARS2, TMEM216, FAM20A, ZNF623, CUL9, SACK1H, SDHAF2, CFTR, H2AC11, RABGAP1L, PHF5A, HSPD1, CUL7, CHST12, GLYCTK, ADAMTSL3, RPL29, RILPL2, ATF5, DDIT3, ALAS1, EIF3B, SLC28A1, RIMS4, NXPH4, MAF1, SLC35A4, FADS1, RBMS2, WBP2NL, YIPF3, SHMT2, ATP5F1B, XRCC3, VPS37B, EIF5, FURIN, PDE8A, VARS2, PCDHAC2, KCNG2, MBD6, NDUFA13, RPL7L1, TJAP1, CALHM2, BTN2A2, SIGLEC11, LETM2, DNTTIP1, POLH, RC3H1, TLR9, PEX6, PSMG3, CDIPT, RAB11FIP1, SRPK2, TAC3, NR2C2AP, RRAS, IQCE, GLB1L2, STK4, ADRB3, NACA, EPPK1, XPNPEP1, RFTN2, PABPC1L, KLC1
Column: media-9.xlsx-Hoja1-Unnamed_1
Caption: BIP, MDD and SCZ, we found 2, 4 and 48 significant eQTM-genes (FDR<0.05), respectively (**Supplementary Data 7**)

Genes (644): ARHGAP9, NAB2, VARS1, ANKRD44, ZFP57, H2AC11, ADAMTSL3, HSF1, AGPAT1, PRRT2, PIH1D1, LRP1, ATP13A1, PDE4B, DNAJC19, TMEM216, CDK2AP1, HLA-C, ZNF322, SLC44A4, FUZ, ZNF253, XRCC6, ATF6B, HLA-DRB5, WDR73, MPHOSPH9, SLC66A2, FTH1, GTPBP2, SCGN, THYN1, H4C13, PARP3, SGIP1, PCDHAC2, TMCO6, CRTC3, MUCL3, R3HDM2, SUFU, NDUFA2, BRD2, MRM2, RRAS, RAB11FIP1, PPT2, XRCC3, H3C4, HSPE1, GATAD2A, TACC1, CDC42BPB, BTN3A3, SEMA4C, VPS33B, IRF3, ZNF318, TNFAIP2, PCDHB16, VPS37B, COXFA4L2, ATP5F1B, CKB, SLPI, SEC11A, KLHL20, H3C10, KPNA2, NT5C2, PPP4C, ADCK5, MYO1A, ARMC6, H3C2, ZKSCAN4, EIF4EBP1, CTTN, APBB3, EEF1D, ADNP2, BRAT1, NEU1, RAB3IL1, SDC4, FADS1, H2BC15, BCL2L12, FBXL6, SLC39A4, PARD6G, DENR, WIPI1, AMZ2, RBM26, ABCF1, RABGAP1L, PSD, PLEKHA2, TAF5, CORO1A, MXI1, QPRT, HLA-DRB1, TKT, SUGP2, PPP1R11, PMM1, ALPG, SRF, PABPC1L, HLA-A, COL11A2, ANKRD39, TRIM39, CCHCR1, ATP5MK, DYNLT5, H2BC3, KCTD13, PCGF6, RXRB, PARP10, EHMT2, PCDHB13, SYNGAP1, WBP2NL, FER1L5, ARL6IP4, PSMB9, HSD17B8, XPNPEP1, NFKB2, H2AC14, HSD17B6, KLC1, RBMS2, ZNF184, MAN2A2, RPL13A, C2, CYC1, VPS28, ZSCAN12, INO80E, GLYCTK, INCENP, COQ10B, DCP1B, ZNF93, ZBTB12, DDB1, SNRNP200, CENPL, SNRNP35, FADS3, CFB, DGAT1, NCAPH, CEP170, PSMG3, ACAD8, PPM1M, PITPNM2, UPF1, YWHAB, SHMT2, BTN2A1, HLA-F, EXOC3L4, SIGLEC11, TMEM161A, STAT6, ARID5A, NFAM1, FGFR1, HIP1R, XPO5, MRPS18A, VRK3, TIGD1, ATG16L1, PTGES3, EIF3B, SDHAF2, H4C4, NDUFA6, SNU13, DND1, PLEC, ZSCAN23, COPE, SFMBT1, ATP9B, CALHM1, STAC3, SREBF2, CNPY3, GMIP, MAPK15, MAFA, MDC1, PCDHB11, MVP, C10orf95, BTN3A1, H2BC13, WHR1, GNL3, TOMM34, PIGT, POLR1H, BAG4, H2AC16, FEN1, SYS1, PFDN1, H2AC12, TRIM8, CNNM4, CD2BP2, ZSCAN2, PRMT1, EXOSC4, ABCB9, DCTN2, PSMB8, ABHD16A, H3C7, H2AC8, PYCR3, MAF1, ATAT1, HMGN4, IL17RB, HLA-DQA2, NRBP2, H4C6, NOX4, NACA, TMEM138, TRIM40, PRR3, NAPRT, ABHD14B, SEMA3G, TRIM27, TAOK2, GBF1, SLC35A4, PRIM1, CALHM2, PPP1R13B, POLR3H, PRRG2, RGL2, TNNC1, ZBTB39, SRA1, FES, RING1, LETM2, PRDX6, HLA-B, H1-2, KNTC1, DUSP7, HSPA1A, RRP9, MED25, PBX2, FURIN, ZMAT2, PGBD1, KMT5A, H4C3, C6orf47, LSM1, GPANK1, SNX8, TJAP1, CCDC134, AKT3, MAPK3, LY6G5B, HARS1, OGFOD2, PRRC2A, TKFC, MRPS18B, EFHD1, TTBK1, MAZ, GFUS, TBC1D10B, ZNF101, C17orf58, CUEDC2, ADRB3, POLR1C, MPIG6B, CFTR, TXNL4A, SACK1H, ZCCHC8, CILP2, ABT1, PEX6, TRPM4, YIPF3, MAD2L1BP, WDR46, IQGAP1, NFKBIL1, FBXL15, BAG6, MAFK, KIF5A, CTTNBP2, ZNF592, SLC68A1, KLHDC3, POLH, RFT1, CD14, DAGLA, STIMATE, DDX49, HIRIP3, PHF5A, H2BC9, CUL9, HLA-G, DNTTIP1, SV2B, ACO2, RCCD1, CHST12, ALPK3, ALDOA, SBNO1, LY6G6C, H2AC13, CPT1C, ZBTB22, NOSIP, KCNG2, GPAA1, TLR9, PCDHB14, SCAND3, SKIC2, INPP5D, CARMIL1, GNL1, NFATC1, ABCA8, NDFIP2, FADS2, ZFYVE21, IER3, PPFIA1, SEZ6L2, CRTC1, H1-5, ARL3, TSSK6, CLIC1, H2AC6, HLA-DQB1, HARS2, PFDN6, LSM2, GRINA, MTRFR, NXPH4, PUS7, PBRM1, RCN3, PTK7, RRP36, TMED2, BORCS7, RPL29, TCF20, H2BC17, ZKSCAN3, HLA-DOA, ZNF14, NR2C2AP, SYT7, CPSF7, BAP1, H4C8, H4C2, MBD6, ASH2L, SPCS1, GLB1L2, LRFN5, HFE, IGSF9B, SLC39A7, GSDMD, ALDH16A1, NOTCH4, RFXANK, ZSCAN16, SF3B1, DCP1A, DDIT3, RC3H1, ATF5, VPS52, ADIPOR2, DNAH1, ITIH3, RNF39, IK, MICALL2, TSKS, PTOV1, HSBP1L1, GABBR1, ANKHD1, SLC16A6, TWF2, TAP2, BORCS8, CUL7, CPSF1, SRPK2, JAM3, NISCH, AIF1, PPP1R10, NRM, FKBPL, ALAS1, COMP, BPTF, TCF19, UNC45A, FCGRT, H1-3, HSPA1B, ANKRD23, HCAR2, EPPK1, NCAPD3, H3C11, CHDH, RFTN2, ABCC10, CNNM3, CNNM2, LFNG, OPLAH, CENPM, BTN2A2, OR2B2, H1-4, DDHD2, SLC25A42, H2BC11, WDR97, PRKAR1A, ACTR8, PUF60, VARS2, POC1A, VPS26B, ZNF473, RSRC2, FXR1, MICA, H3C1, SHARPIN, RPS18, ZNF623, PRSS16, GLB1L3, STAB1, ZBTB37, HLA-E, TNXB, PNKP, TTC14, TIGD5, BAG5, SUGP1, MEA1, BLM, SCRIB, ACTR1A, CTDP1, HOMER3, NDUFA13, CACNA2D4, TRIM26, HSPD1, EIF4E2, NUP62, SLC35D1, TAP1, LRRC10B, PLPP5, H2BC5, ZNF506, MICB, NEMP1, PDE8A, MIER1, HLA-DMB, PIP4K2C, UBD, H3C12, POLDIP3, RPS11, ATP5MJ, ABHD14A, RIMS4, ZNF707, SMNDC1, H2AC4, H2AC15, KCNJ13, H4C9, RILPL2, PHF7, TMEM184A, ELFN1, BTN3A2, LST1, LPAR2, PRR12, GPSM3, H2BC12, H1-6, KLC4, LMAN2L, CYB5R3, ITIH4, H3C3, PHETA2, ANKRD36, CD37, TBC1D17, FLOT1, NUDT1, KIF22, ZNF48, AP2A1, TAC3, HLA-DPA1, HBEGF, C6orf136, STK4, SHANK2, CACNA1D, GTF2H4, BEST1, MARK3, GDPD3, MARS2, TUBB, PRC1, YPEL3, HDDC3, RILPL1, BAZ2A, HLA-DQA1, MAU2, RPL7L1, CUTA, GIGYF2, AKT1S1, MAD1L1, AGER, DDAH2, INTS1, H2BC14, CCDC62, PRKCD, CDIPT, DCTPP1, HCAR1, HLA-DRA, WDR55, SFXN2, HLA-DMA, GLT8D1, PPP2R5D, WDR82, DLK2, CCDC39, TRIM38, H3C6, PCBP4, YJEFN3, SLC6A16, HSPA1L, H4C5, DDX55, SPN, H4C1, SCAF1, PLCL1, H2AC17, DNAI4, TAPBP, FLT3LG, ZC3H3, ZNF165, H3C8, IQCE, RBFA, SLC28A1, PHF1, IL4I1, NAGA, VEGFA, C16orf54, NSD3, NAA38, HLA-DPB1, DHX16, DDR1, CSNK2B, ARSG, RRP7A, TEAD2, FAM20A, NEK4, CACNA1C, SDCCAG8, TMEM219, CALHM3, B3GALT4, EIF5, MRPL2, DARS2, NT5DC2, ADD3
Column: media-9.xlsx-Hoja1-Unnamed_2
Caption: BIP, MDD and SCZ, we found 2, 4 and 48 significant eQTM-genes (FDR<0.05), respectively (**Supplementary Data 7**)

Paper: PMC10029044
